Paper: PMC11442149
Source: Rummagene, which extracts columns of genes from supplementary tables. Genes are given as human symbols even where the study used another organism, and not in the table's order.

Column: si_r2_bbae489.docx-3-TFs; si_r2_bbae489.docx-10-TFs
Genes (22): STAT3, SP1, EZH2, RCOR1, GATA2, FOXA1, PAX5, TBP, TAF1, CTCF, CEBPB, HDAC9, YY1, GATA3, SRF, ELF1, JUND, SIN3A, MAX, TEAD4, FOS, SP2

Column: si_r2_bbae489.docx-4-TFs
Genes (22): EZH2, FOXA1, CEBPB, GATA2, MAX, JUN, RCOR1, SP1, SRF, ELF1, TAF1, TEAD4, STAT3, GATA3, SP2, HDAC9, MYC, SIN3A, CTCF, FOS, JUND, YY1
